Source: Rummagene, which extracts columns of genes from supplementary tables. Genes are given as human symbols even where the study used another organism, and not in the table's order.

Genes (81): ADAMTS2, AGT, APC, ARCN1, BBS5, BGN, BMPR1B, CC2D2A, CHD4, CHD7, COL1A1, COL1A2, COL2A1, COL4A1, CREBBP, CTNND1, CYP21A2, DLL4, DSTYK, DVL1, EFNB2, EFTUD2, EP300, FGFR1, FGFR2, FGFR3, FLNA, FLNB, FLT4, FRG1, GATA3, GLI2, GLI3, GPC3, GRHL2, GUSB, HADHB, HNF1B, HUWE1, JAG1, KANSL1, KIF22, KMT2D, L1CAM, LZTR1, MTM1, MTOR, MYH11, MYH7, MYRF, NF1, NIPBL, NOTCH2, PAX2, PIEZO1, PIGN, PIK3R2, PLK4, PTCH1, PTPN11, RIT1, SHH, SIN3A, SIX1, SOS1, SOX9, STAG2, TAB2, TBX5, THOC6, TMEM38B, TPM2, TRRAP, TSC1, TSC2, TTN, TUBA1A, TUBB, TUBB2B, ZEB2, ZIC2
Column: 12967_2021_3202_MOESM4_ESM.xlsx-Result-Unnamed_14
Caption: In practice, candidate 3**4**  Additional file 4: Table S2. The multidisciplinary conference reviewed diagnostic CNVs and genetic variants

Paper: PMC8722033
